Gene lists read by software from the paper's tables and supplementary files (Rummagene). Names were converted to human gene symbols, whatever the organism studied; row order is not kept.

Genes (29): ACTB ACTL6A ACTL6B ARID1A ARID1B ARID2 BCL11A BCL11B BCL7A BCL7B BCL7C BICRA BICRAL BRD7 BRD9 DPF2 DPF3 PBRM1 PHF10 SMARCA2 SMARCA4 SMARCB1 SMARCC1 SMARCC2 SMARCD1 SMARCD2 SMARCD3 SMARCE1 SS18
Column: 41598_2025_25283_MOESM9_ESM.xlsx-Sheet1-Table_S1_The_list_of_SWI_SNF_chromatin_remodeling_complexes-related_genes

Genes (1144): A1CF ABCC4 ABCD3 ABCG1 ABHD6 ABLIM1 ACAA2 ACADM ACADSB ACAT1 ACLY ACMSD ACO2 ACP2 ACSL1 ACTB ACTN4 ACTR10 ADCY5 ADD3 ADGRF5 ADGRL4 ADH5 ADISSP ADRM1 AFF1 AFF4 AFG3L2 AFTPH AGMAT AGPS AGTR1 AGXT2 AHNAK AK3 AKAP1 AKAP11 AKR7A2 ALDH18A1 ALDH1L1 ALDH3A2 ALDH6A1 ALDH9A1 ALG3 AMD1 AMOT ANKRD33B ANKRD40 ANXA2 AP1G1 AP2B1 AP2M1 AP3B1 APBB1 APCDD1L API5 APOL1 APOL2 APOLD1 APP ARB2A ARFGAP1 ARGLU1 ARHGAP24 ARHGAP35 ARHGAP4 ARHGAP42 ARHGEF12 ARHGEF28 ARHGEF37 ARID5A ARID5B ARL15 ARL4C ARLN ARPC3 ARPC5 ARPC5L ARPP19 ARRB2 ASAH1 ATF5 ATP11A ATP1A1 ATP1B1 ATP5MC2 ATP5PB ATP6V1B2 ATXN1L ATXN7L3B AUH AUP1 AXL B3GAT3 B3GNT2 B4GALT2 B4GAT1 BAK1 BANF1 BASP1 BATF BBOX1 BCAS2 BCL2 BCL2A1 BCL2L2 BCL3 BDH2 BEX2 BEX4 BHMT BKGD BMP1 BMPR2 BNIP3 BNIP3L BOP1 BORCS7 BRPF3 C11orf24 C11orf58 C19orf53 C1QL1 C1QTNF1 C1R C1RL C1S C1orf115 C1orf122 C1orf210 C6orf89 CA4 CALCOCO2 CALCRL CALR CALU CANX CAPZA1 CAPZA2 CAPZB CASP4 CAT CAVIN2 CBX7 CCDC137 CCDC28A CCDC47 CCL5 CCM2 CCNB1 CCND1 CCNDBP1 CCNG1 CCNG2 CCNI CD14 CD164 CD248 CD276 CD34 CD44 CD46 CD7 CD82 CDC20 CDC25B CDC42BPB CDC42SE2 CDCP1 CDK19 CDK2AP1 CDK9 CDS1 CEBPB CEBPZ CERCAM CES2 CFAP126 CFL1 CHDH CHMP1B CHMP5 CHPF2 CHST11 CIB1 CKAP4 CKS2 CLCN5 CLDN10 CLEC2B CLIC4 CLINT1 CLIP3 CLSTN1 CLTRN CMBL CMTM3 CMTM7 CNDP2 CNN2 CNN3 CNOT1 CNPPD1 CNPY3 COL1A1 COL1A2 COL5A1 COL6A1 COL6A2 COL6A3 COLGALT1 COMMD5 COMT COPZ2 CORO1B CPEB4 CPNE1 CPNE3 CPT1A CPXM1 CRB3 CREB3L1 CREBL2 CRIM1 CRY2 CRYL1 CRYZ CSDE1 CSF1 CTDNEP1 CTDSPL CTHRC1 CTNNA1 CTNNB1 CTSF CTSO CTSZ CUBN CUL5 CX3CL1 CXCL13 CXCL2 CXCL5 CYB5A CYFIP2 CYP4V2 CYS1 CYYR1 DAB2 DAB2IP DAZAP2 DCAF7 DCBLD2 DCTN1 DDAH1 DDAH2 DDC DDX39A DDX39B DEF6 DENND11 DENND1C DENND4C DGUOK DHTKD1 DHX15 DHX40 DHX9 DIAPH1 DIP2C DIRAS2 DIXDC1 DLAT DMGDH DMTN DMXL1 DNAJB9 DNAJC22 DNAJC3 DNTTIP1 DPP4 DPP9 DPYSL3 DRAP1 DUS1L DUSP3 DYNC1I2 DYNC1LI2 DYNLL2 DYSF EBI3 ECHDC3 ECM1 ECPAS EDEM2 EDNRB EEF1A1 EEF2 EFHD2 EFNA5 EHBP1 EHHADH EID1 EIF2A EIF3A EIF3L EIF4B EIF4EBP1 EIF4EBP2 EIF4G2 EIF5 EIF5A ELF1 ELOVL7 EMCN EMP3 EMX2 ENPEP ENPP4 ENPP5 EPAS1 EPHX2 EPS8 ERBB2 ERBB3 ERBIN ERICH5 ERLIN2 ESD ESYT1 ETFA ETFDH ETS1 EVC EZR F2RL1 F2RL3 F3 FAM110C FAM120A FAM168B FAM174A FAM234A FAM50A FAM8A1 FASTK FAXDC2 FBP1 FBXL16 FBXL3 FBXL5 FBXO21 FBXO6 FBXO7 FBXW11 FCER1G FCGR3A FCHO2 FHL3 FKBP10 FLNC FLOT1 FLT1 FMOD FNBP1L FNDC3A FOSL1 FOXO3 FRMD3 FSCN1 FTSJ1 FXYD5 FZD1 FZD4 G6PD GADD45A GALC GALNT14 GALNT2 GAREM1 GBA3 GBP5 GFM2 GFPT2 GFUS GHDC GHITM GIMAP6 GIMAP8 GIPC1 GIPC2 GJB2 GLG1 GLIPR2 GLYAT GLYATL1 GMIP GMPR2 GNAQ GNAS GNB1 GNE GNG12 GOLIM4 GOLPH3L GOT1 GPBP1 GPC1 GPR108 GPR160 GPSM3 GPX8 GRAMD1A GRB10 GRK2 GSDMD GUCY1A1 GZMB GZMH H2AX H2AZ2 HACL2 HADHA HADHB HAO2 HAPLN3 HBP1 HECTD1 HEG1 HERPUD1 HGH1 HHLA2 HIBADH HINT3 HIPK2 HIPK3 HLF HM13 HMGA1 HMGB2 HNMT HNRNPK HOOK1 HSD17B8 HSDL2 HSPG2 HYAL1 IARS2 IFI16 IFIT1 IFITM1 IFITM3 IFNAR1 IGBP1 IGF1R IL15RA IL18BP IL20RB IL27RA IL4I1 IL6ST IMPA2 IMPDH1 INSR IPO5 IPO8 IQGAP2 IRF3 IRF7 ISCA1 ISYNA1 ITFG1 ITGA6 ITM2B ITPA ITPRID2 IVNS1ABP JADE2 JAG1 JAK1 JAK3 JMJD1C JPT1 KCNJ15 KCNJ16 KCNJ3 KCNK5 KCTD17 KDELR2 KDELR3 KDM3B KDR KDSR KGD4 KHDRBS1 KHK KIAA0930 KIAA1191 KIAA1671 KIDINS220 KIF3B KL KLF11 KLF13 KLF6 KLF7 KLF9 KLHDC2 KLHDC7A KLHL9 KPNA2 KRT10 KSR1 KTN1 LAG3 LAGE3 LAIR1 LANCL1 LDAF1 LDB2 LENG8 LEPROTL1 LGALS1 LGALS3BP LGALS9 LGR4 LIF LIFR LIMCH1 LIMD2 LIMK1 LIN7A LMBRD1 LMNB1 LMNB2 LOXL1 LPIN3 LRATD2 LRP2 LRP5 LRPPRC LRRC61 LRRC8A LRRK2 LSM10 LSM7 LTAP1 LTBR LUM LY96 LYSMD3 MACC1 MAGT1 MAML2 MAOB MAP7 MAP7D1 MAPK1 MAPRE2 MAPT MARCHF6 MARCO MARF1 MAT2A MAT2B MBOAT7 MCCC2 MDK MEF2A MEGF9 METAP2 METRNL METTL9 MGAM MIA2 MICU1 MICU2 MINDY1 MLF2 MMADHC MMGT1 MMP11 MMP14 MMP24 MMRN2 MMUT MOAP1 MOB3B MORF4L1 MPZL1 MPZL2 MRC2 MRPL17 MRPL18 MRPL44 MRPL49 MRPS18B MSC MT-CO2 MT-ND4 MT-ND4L MT2A MTA2 MTARC2 MTCH1 MTFR1 MTMR12 MTREX MXI1 MXRA5 MXRA8 MYBL2 MYCT1 MYDGF MYLIP MYO6 MYO9A NACC1 NBR1 NCF4 NCKAP1 NCLN NCOA4 NCOA7 NDFIP1 NDFIP2 NDRG1 NDRG2 NDUFS1 NDUFS4 NEDD9 NEK6 NFKB2 NFU1 NIPSNAP1 NMD3 NME4 NOSTRIN NPM3 NPR3 NRBP1 NRP1 NRSN2 NTN4 NUDT12 NUMB NUTF2 NXT1 OAF OGDH OGT OLFML2B ORAI3 OSBP OSBPL1A OSBPL8 OXLD1 P3H1 P3H3 P3H4 PA2G4 PABPC1 PAFAH1B3 PAIP2 PAM PAQR5 PARP4 PATJ PAXX PBLD PCCA PCGF5 PCM1 PCNP PCOLCE PCYOX1 PDCD5 PDGFD PDIA3 PDIA4 PDK2 PDK4 PDLIM7 PDZD2 PDZK1 PECAM1 PECR PEX19 PFDN2 PFDN6 PFKP PFN1 PGK1 PGLS PGPEP1 PGRMC1 PGRMC2 PHLDA2 PHLDA3 PHLDB2 PHYH PHYHIPL PICALM PIK3C2A PIK3CB PIK3R3 PJA2 PKD2 PKHD1 PKN2 PKP4 PLAU PLAUR PLBD2 PLEC PLEKHA7 PLEKHF2 PLEKHO1 PLG PLIN2 PLIN3 PLOD1 PLOD3 PLP2 PLPBP PLPP1 PLPP3 PLSCR4 PLTP PMM1 PNKD PNMA2 PNN PNRC2 PODXL POLR2C PON2 POP7 PPFIBP1 PPIB PPIC PPP1CB PPP1R14B PPP1R18 PPP1R1A PPP1R21 PPP2CB PPP2R3A PPP4R3B PPP6C PQBP1 PRAME PRCC PREPL PRKAA1 PRKAA2 PRKAR1A PRMT1 PRPF8 PRRC2B PRUNE2 PRXL2A PSMA4 PSMA5 PSMB2 PSMB4 PSMC4 PSMD13 PSMD2 PSMD4 PSME2 PSMG3 PTAR1 PTP4A2 PTP4A3 PTPRA PTPRB PTPRG PTPRK PTPRM PTTG1 PUM1 PURA PYCARD PYGB QSOX1 R3HDM4 RAB11FIP5 RAB14 RAB18 RAB34 RAB6A RAC2 RAD17 RALB RALY RAN RANGAP1 RAP2A RAPGEF1 RAPGEF2 RAPGEF5 RARRES2 RB1 RBCK1 RBL2 RBM38 RBM43 RBM47 RBMS2 RCBTB2 RCC2 RCN1 RCN3 RDX REEP4 REEP5 RERE RETREG1 RETREG2 RETSAT RFC1 RGCC RGL1 RGS10 RGS19 RHBDF2 RHOB RHOBTB1 RHOG RHPN2 RIN2 RIPK4 RIT1 RMND5A RND3 RNF10 RNF11 RNF13 RNF14 RNF152 RNF185 RNF19B RNF20 RNF38 RNF5 RNF7 RORC RPL12 RPL22 RPL22L1 RPLP1 RPS2 RPS20 RPS23 RPS6KA2 RPS6KA4 RRAS RRBP1 RTL8C RUVBL2 S100A11 S100A16 S1PR1 SALL1 SAMD1 SAP30L SARAF SART1 SASH1 SAT1 SCAF11 SCAMP1 SCOC SCP2 SDHB SEC13 SEC14L1 SEC24B SEC24C SEC61A1 SEC62 SECISBP2L SELENOP SEMA4B SEPTIN10 SEPTIN11 SERF2 SERINC1 SERINC3 SERPINE1 SERPINF1 SERPINH1 SERPINI1 SETD3 SF3A1 SF3B4 SFXN1 SGCB SGK1 SH3BGRL2 SH3BGRL3 SH3BP4 SH3GL1 SH3GLB1 SH3YL1 SHARPIN SHC1 SHISA5 SHKBP1 SHLD2 SHMT1 SIAE SIGMAR1 SIK2 SIPA1 SKIC3 SKP1 SLC10A2 SLC12A7 SLC16A12 SLC16A4 SLC16A9 SLC1A1 SLC1A5 SLC22A11 SLC22A2 SLC25A13 SLC25A23 SLC25A4 SLC25A42 SLC25A46 SLC27A2 SLC30A9 SLC39A9 SLC40A1 SLC44A3 SLC47A1 SLC4A4 SLC50A1 SLC52A2 SLC5A1 SLC5A12 SLC6A13 SLC6A19 SLC75A1 SLCO2A1 SLCO4C1 SLK SLN SLU7 SMAD5 SMIM29 SNRK SNRNP200 SNRPA SNRPB SNRPD3 SNRPF SNX2 SNX29 SNX30 SNX4 SNX7 SOCS1 SORL1 SOS2 SPAG9 SPATA18 SPI1 SPIN1 SPIRE1 SPNS2 SPTBN1 SRM SRPX SSBP4 ST13 ST8SIA4 STAG2 STARD8 STAT2 STAT5B STEAP3 STK32B STMN1 STOM STX10 STX12 SUCLG2 SULF2 SUSD6 SWAP70 SYNE2 SYPL1 TACC1 TAGLN2 TBC1D15 TBCB TBL1X TCIRG1 TCN2 TCTN3 TEAD1 TEAD4 TEF TEK TFEC TGFB1 TGFBR2 TGOLN2 THOC6 THRA TIMP1 TIMP3 TINAG TIPE2 TK1 TKT TLN2 TLR3 TM4SF18 TM7SF3 TM9SF2 TMBIM6 TMCC3 TMED5 TMED7 TMED8 TMEM132A TMEM140 TMEM150C TMEM184C TMEM200A TMEM214 TMEM245 TMEM37 TMEM38B TMEM45A TMEM47 TMEM59 TMSB10 TMT1A TMUB1 TNFRSF19 TNFRSF1A TNFSF13B TNIP1 TNIP2 TNS1 TNS3 TOB2 TOM1L1 TOMM20 TOMM40 TOP2A TOR1AIP1 TOR3A TP53INP2 TPD52L2 TPM4 TPRG1L TPX2 TRAK2 TRIB3 TRIM4 TRIM44 TRNP1 TSC22D1 TSKU TSPAN18 TSPAN7 TSPO TSPYL1 TSPYL4 TTC1 TUBB TUBB6 TUBG1 TXNDC15 TYMP UBE2C UBE2D3 UBE4A UBQLN1 UBTD1 UBXN2B UCHL1 UCP2 UFSP2 UGT2A3 UGT2B7 UNC119B UPB1 USF1 USF2 USO1 USP12 USP2 UTRN VAMP3 VAV3 VEZF1 VIM VMO1 VPS26A VPS35 VPS41 VPS4B VPS51 VSIG4 VWF WAC WAS WASF2 WASL WDFY3 WDR72 WDSUB1 WLS WSB1 WWC2 WWP1 YDJC YES1 YIPF5 YKT6 YME1L1 YPEL2 YPEL3 YTHDC1 ZBTB4 ZFP91 ZFR ZMYND11 ZNF106 ZNF189 ZNF24 ZNF33B ZNF385A ZNF428 ZNF704 ZNF770 ZRANB2
Column: 41598_2025_25283_MOESM9_ESM.xlsx-Sheet2-Table_S2_The_list_of_1157_survival-associated_DEGs_between_two_clusters

Paper: PMC12639153
